Paper: PMC8953930
Source: Rummagene, which extracts columns of genes from supplementary tables. Genes are given as human symbols even where the study used another organism, and not in the table's order.

Column: v1.xml-Table_3-Unnamed_1
Genes (14): SNAI2, CDKL5, AFP, EN1, MAP2, HAND2, NR2F2, SOX2, KLF5, RGS4, SST, NANOG, POU5F1, DNMT3B
